Paper: PMC9629037
Source: Rummagene, which extracts columns of genes from supplementary tables. Genes are given as human symbols even where the study used another organism, and not in the table's order.

Column: SC-013-D2SC03326G-s002.xlsx-Sheet1-Gene_names; SC-013-D2SC03326G-s002.xlsx-Sheet1-Gene_names_1
Genes (31): MAP2K2 GSK3B AAK1 MAP2K1 PRKACA PRKACG CDK2 PRKCD IRAK4 PMPCA CAMK2D OXSR1 GSK3A PDCD10 CAMK1 CDK5 CDK1 RPS6KA3 STK24 MAP2K3 CAMKK1 CHEK2 PRKCA CSK CCNB1 STK26 MAP2K6 CHEK1 ADK CAMK1D PKN1

Column: SC-013-D2SC03326G-s005.xlsx-Sheet1-Gene_names; SC-013-D2SC03326G-s005.xlsx-Sheet1-Gene_names_1
Genes (43): LSM1 RDX ALYREF FAH ALDH7A1 ALDH2 UBE2Z PCMT1 SQOR BET1 ATOX1 CD44 PARK7 ERH MDH2 PSMB4 S100A6 RCC2 GNPNAT1 HMGB2 BOLA3 AK2 PLEKHG3 HMGB1 PRDX4 RRM1 PIGBOS1 C19orf33 PSMB3 PDE6D CTSA ENSA MYCBP MANF TAGLN ALCAM STIP1 PSMB7 TAF15 NUTF2 VAPA TMSB4X SF1

Column: SC-013-D2SC03326G-s006.xlsx-Sheet1-Name; SC-013-D2SC03326G-s007.xlsx-Sheet1-Name
Genes (120): RPS9 CD44 PRDX1 SFPQ EEF1A1 MAP4 ENSA MYCBP MYH9 HP1BP3 DSP CFL1 ATP5F1A LDHA HMGB1 PSMB7 STIP1 ANXA2 RPS5 PFN1 HSPB1 TAGLN2 RPL10 FLNA TAF15 PGK1 CTSA TAGLN S100A6 SNRPD2 PSMB4 CSRP1 ENO1 MANF TUBA1A TUBB LSM1 IQGAP1 ATP5MG RPS19 TUBB4A ALB GAPDHS RPL23A RDX MDH2 ALDH2 CAST RCC2 GPI RRM1 HMGB2 PLEKHG3 HNRNPA2B1 HNRNPK RPL35 SHMT2 ACTG1 CYCS LGALS1 SRP14 UBE2Z FTO AK2 PSMB3 VAPA LDHB TMSB4X GNPNAT1 CCT3 FAH HSPA8 PIGBOS1 NPM1 ALDH7A1 SRSF4 NPEPPS TPI1 DPYSL2 BOLA3 PKM NUTF2 SF1 PPIA RPS8 ZYX C19orf33 MDH1 RPL18 PCMT1 GAPDH KHSRP TPM1 PRDX4 TUBB6 RPS13 P4HB PARK7 PDE6D RPS6 RPS18 RPL4 RPS28 ATOX1 PGAM1 HNRNPD ATP5PO ERH ALCAM G6PD DDX5 CLIC1 VIM RPS17 DDX39B SQOR ALYREF BET1 ALDOA RPL14
